Paper: PMC9018685
Source: Rummagene, which extracts columns of genes from supplementary tables. Genes are given as human symbols even where the study used another organism, and not in the table's order.

Column: 41467_2022_29794_MOESM5_ESM.xlsx-Figure3d_5a_5b_5c_5d_5e-GeneSymbol; 41467_2022_29794_MOESM5_ESM.xlsx-Supplementary_Figure_5d_5e_8-Unnamed_44
Genes (248): MDH2, HLA-DMB, PTPN14, S100A16, HES6, MYOF, NHLH1, SLC1A5, FXYD3, NOTCH2, BACH2, GOT2, CHGA, B2M, HLA-DPA1, HLA-DPB1, BSPRY, MYCN, KIF1A, GSTP1, CD151, GSTM2, CLDN4, S100A10, PPARG, IDH1, TJP3, SLC3A2, HLA-DRA, EPHA1, SDHC, POU2F3, HLA-F, CADM1, TXN, KDF1, CBR1, EPN3, EVPL, ENPP5, F11R, ESRP1, GALNT3, BSN, ITGB6, TMSB15B, CLDN7, EPB41L5, NQO1, ALDH3A1, LATS2, ERBB3, AP1M2, C1orf116, SLC7A5, INSM1, TAGLN3, NR4A2, HLA-DQB1, HLA-B, ABCC1, MAL2, ME1, RPE, TALDO1, AHR, SNAI1, SNAI2, NEUROD1, GSTA1, ALDOB, KLC3, CAV2, TACSTD2, TC2N, LGALS3, MGST3, HNMT, ABCB6, CEACAM5, MMP2, GCLM, MYCL, CD274, SEZ6, SYP, CDH3, SYT4, NOTCH3, SERINC2, PPARGC1A, GPT2, MAFG, ALCAM, GRHL1, BEX1, EMP1, PGD, FN1, SPINT2, ST14, SLC7A11, CRB3, IFITM2, AKR1C1, GDAP1, GPX4, TMSB15A, SYT11, CD27, GALNT5, RBPMS, CARD6, HLA-DOA, TKT, PRR5, HLA-DRB1, ANXA1, SRXN1, ARHGDIB, FECH, RUNDC3A, SUCLG2, GPX2, G6PD, CDH1, SLC16A5, GCLC, HLA-DQA1, TGFBR2, NKG7, PRSS8, MYC, PSMB10, TNFRSF21, TLCD3B, SYN1, HLA-DRB5, ITGB4, TIGIT, ENO3, EPPK1, CDC50B, ADGRG1, ALDOC, ALDH7A1, NHLH2, LIPH, ANTXR2, ANKRD22, FBP1, RBKS, SCD, CYP1B1, CD276, MUC1, SHROOM3, PTGES, HLA-DQA2, MPP7, PRDX6, CRMP1, ATOH1, GPT, RAB25, EPCAM, CDS1, SCNN1A, ABCC3, HLA-DMA, HLA-G, GPX1, VIM, PDCD1LG2, ELMO3, ADGRF1, CD8A, PRDX1, MPZL2, NRP1, SULT1A1, SH3GL2, GRHL2, KRTCAP3, CCN1, NCAM1, GSR, FH, TGFBI, UGDH, REST, TXNRD1, LAT2, HLA-C, HLA-A, PLAU, CHGB, MAPK13, YAP1, CMKLR1, IDH2, LAG3, IDO1, KIF5C, TMEM45B, SMAD3, SCG3, TMEM125, HLA-DOB, TFF3, CELF3, TMC4, SH3YL1, IFITM3, ABCC2, ACOT8, TEAD2, PTGR1, HLA-E, SDHA, DLL3, HLA-DQB2, RTN1, S100A14, ZEB1, EPHA2, SSH3, PATJ, STAT1, PRSS22, AXL, ASCL1, RAB27B, LIX1L, DSP, CXCL9, AHNAK, ENO2, HK3, BTRC, MYT1, KRT19, CCND1, HPGDS, STAP2, CXCR6, CAV1, CCL5

Column: 41467_2022_29794_MOESM5_ESM.xlsx-Figure_4d-Unnamed_0
Genes (46): MT-CO1, RPL7, EEF2, MT-CO3, RPS6, GNAS, YBX1, TUBA1A, GAPDH, RPLP0, TUBB, RPL10, MT-ATP6, PABPC1, ACTG1, MT-ATP8, RPS11, MT-ND5, TMSB4X, HMGN2, MT-CYB, JUN, MT-ND6, RPL8, MT-ND4L, MT-ND3, MT-CO2, PTMA, MT-ND2, HSP90AB1, EIF4G2, YWHAZ, MT-ND4, RPL3, RPL13A, MT-ND1, HNRNPA2B1, ENO1, EEF1A1, HSP90AA1, STMN1, HSPA8, PKM, HSP90B1, ACTB, HNRNPA1
